Source: Rummagene, which extracts columns of genes from supplementary tables. Genes are given as human symbols even where the study used another organism, and not in the table's order.

Genes (14): B3GNT3, CBLC, CCDC34, CDKN2A, FAM111B, GJB3, HNF4G, ITGB4, NGEF, P2RY6, RHOV, SACK1A, STYK1, TNS4
Column: or-51-02-08689.nxml--Gene_symbol
Caption: UALCAN and it was found that 14 genes were associated with poor survival (P<0.01; **Table I**)  List of the survival-related genes in non-small cell lung cancerRHOVTNS4GJB3FAM83ACCDC34CBLCHNF4GSTYK1ITGB4CDKN2AFAM111BNGEFP2RY6B3GNT3

Genes (166): ABCA12, ABCA13, ABCA4, ABCC3, ACMSD, ADAMTSL1, ADGRF1, ADRA2A, AGT, ALDH3B2, AMOT, ANKRD34B, AQP5, ARHGAP40, ARMC3, ARX, B3GNT3, BCL2L15, BPIFA1, BPIFB1, C11orf16, C4BPB, CA10, CA9, CAPN8, CBLC, CCDC160, CCDC34, CCDC78, CCNO, CD164L2, CDC20B, CDKN2A, CFAP100, CFAP251, CHST6, CHST9, CLDN8, CLEC14A, CLIC6, COL11A1, COL17A1, COL28A1, CP, CRYM, CST1, DNAAF3, DNAH11, DNAH2, DNAH3, DNAH5, DNAI1, EDN2, EEF1A2, EFHC2, EGF, EHF, EPHA10, EPN3, ERICH5, ERN2, ESPN, EYA1, FAM111B, FAM81B, FAT2, FEZF1, FHOD3, FUT2, FUT3, GCNT3, GJB3, GLB1L3, GLP1R, GOLGA7B, GPR37, GRHL1, HHATL, HKDC1, HMGB3, HNF4G, IGFBP1, IGFL2, IGSF9, IL36RN, IQANK1, ITGB4, ITGB8, ITPKA, KCNK5, KCNN4, KRT40, LEMD1, LGR4, LRRC15, LRRC43, LRRC46, MACC1, MAP7D2, MB, MCIDAS, MMP12, MMP13, MUC16, MUC4, MUC5B, MYBPH, MYCT1, NECTIN4, NEXMIF, NGEF, NWD1, ODAD2, ONECUT2, P2RY6, PAX9, PCSK1N, PIP, PITX1, PLEKHS1, PLPP2, PNMA8A, PROM1, PROM2, PRR18, PTPRT, RGS17, RHOV, S100A2, SACK1A, SACK1F, SCGB3A1, SCUBE3, SEZ6L2, SGPP2, SIX1, SIX4, SLC16A9, SLC44A4, SNTN, SOX2, SPAG17, SPDEF, SPTB, SPTBN2, SRCIN1, STEAP3, STMND1, STYK1, SUGCT, SUSD4, TBXT, TMEM184A, TMPRSS4, TNS4, TP73, TRIM2, VSTM2L, VTCN1, VWA3B, WDR38, WFDC2, WNK2, XDH, XKRX, ZNF750
Column: Supplementary_Data3.xlsx-Sheet1-Table_SII_Identified_DEGs_between_knub_tissues_and_neighbor_standard_tissues; Supplementary_Data3.xlsx-Sheet1-Unnamed_1
Caption: among which 164 DEGs were upregulated and three were downregulated (Fig. 1A and B, **Table SII**)  Supporting Data

Paper: PMC10777471
